Gene lists read by software from the paper's tables and supplementary files (Rummagene). Names were converted to human gene symbols, whatever the organism studied; row order is not kept.

Genes (10): DTL, ZWINT, EXO1, KIF2C, KIF11, CDCA8, ASPM, CENPF, CDK1, NUF2
Column: 41598_2024_Article_80455.nxml-Table_2-Genes; 41598_2024_Article_80455.nxml-Table_2-Degree_method; 41598_2024_Article_80455.nxml-Table_2-Unnamed_8

Genes (10): ASPM, CDK1, CENPF, NUF2, MCM10, DTL, KIF11, KIF2C, CDCA8, EXO1
Column: 41598_2024_Article_80455.nxml-Table_2-MNC

Genes (9): CDK1, ASPM, NUF2, EXO1, CENPF, ZWINT, KIF2C, CDCA8, KIF11
Column: 41598_2024_Article_80455.nxml-Table_3-A

Genes (7): ASPM, KIF11, CENPF, CDCA8, KIF2C, DTL, ZWINT
Column: 41598_2024_Article_80455.nxml-Table_3-B

Paper: PMC11579425
